Source: Rummagene, which extracts columns of genes from supplementary tables. Genes are given as human symbols even where the study used another organism, and not in the table's order.

Genes (8): CCL17, CCL19, CCL4, CCL5, CCR5, CXCL10, CXCL9, CXCR3
Column: pntd.0001867.s005.doc-0-Gene
Caption: in the CEU (Caucasian) and Yoruba (YRI) populations at the HapMap database (site http://hapmap.ncbi.nlm.nih.gov) (**Table S2**)  Characteristics and Minimal Allele Frequency of tested SNPs. (DOC)  Click here for additional data file

Paper: PMC3493616
